Paper: PMC9238053
Source: Rummagene, which extracts columns of genes from supplementary tables. Genes are given as human symbols even where the study used another organism, and not in the table's order.

Column: 12885_2022_Article_9782.nxml--Hgnc; 12885_2022_Article_9782.nxml--Ensembl
Caption: analysis and on the basis of the gene’s link with breast cancer, out of **1**  The selected genes for further validationENSG00000179869ENSG00000141338ENSG00000108688ENSG00000132676ENSG00000144730ENSG00000185507ENSG00000143106ENSG00000105894ENSG00000081059ENSG00000234127ENSG00000146054ENSG00000111186
Genes (12): ABCA13, ABCA8, CCL7, DAP3, IL17RD, IRF7, PSMA5, PTN, TCF7, TRIM26, TRIM7, WNT5B
